Paper: PMC11293170
Gene lists read by software from the paper's tables and supplementary files (Rummagene). Names were converted to human gene symbols, whatever the organism studied; row order is not kept.

Column: 12913_2024_11314_MOESM2_ESM.docx-1-CINAHL_SEARCH
Genes (14): PSMD1, RPS13, RPS15, RPS16, RPS17, RPS18, RPS19, RPS20, RPS21, RPS23, RPS24, RPS25, RPS26, RPS5
